Source: Rummagene, which extracts columns of genes from supplementary tables. Genes are given as human symbols even where the study used another organism, and not in the table's order.

Genes (12): LOX, NRP1, PDGFRB, COL4A5, COL4A2, OLFML2B, NREP, CDH11, VCAN, MFAP2, SERPINE1, SPON2
Column: 41389_2020_Article_198.nxml--Expression_in_GC
Caption: Using data with clinical information from GSE6**2**  Functions of the 14 prognosis-related genes in gastric cancerSPARCMFAP2SERPINE1LOXPDGFRBOLFML2BVCANCOL18A1SPON2COL4A2CDH11NRP1NREPCOL4A5

Genes (14): LOX, SPARC, MFAP2, COL18A1, NRP1, OLFML2B, COL4A2, CDH11, PDGFRB, COL4A5, VCAN, SERPINE1, SPON2, NREP
Column: 41389_2020_Article_198.nxml--Gene_symbol
Caption: Using data with clinical information from GSE6**2**  Functions of the 14 prognosis-related genes in gastric cancerSPARCMFAP2SERPINE1LOXPDGFRBOLFML2BVCANCOL18A1SPON2COL4A2CDH11NRP1NREPCOL4A5

Paper: PMC7018958
